Paper: PMC11039406
Source: Rummagene, which extracts columns of genes from supplementary tables. Genes are given as human symbols even where the study used another organism, and not in the table's order.

Column: mmc1.docx-1-Genes
Genes (9): MT-ATP6, MT-ATP8, MT-ND4L, MT-ND2, MT-ND4, MT-ND3, MT-ND1, ATP1A1, MT-ND5
